Gene lists read by software from the paper's tables and supplementary files (Rummagene). Names were converted to human gene symbols, whatever the organism studied; row order is not kept.

Genes (9): XXYLT1, PALM2AKAP2, ARID1A, DMRT2, HDAC5, ANKS1A, ADRA1A, SP5, ACKR3
Column: 12864_2015_Article_1223.nxml--Unnamed_3
Caption: expression analysis by quantitative real-time PCR (RT-PCR) using oligonucleotide primers specific to toll-like receptor (TLR)-**4**  Primer pairs used for amplification of target genes by RT-PCRCD14IL-8TNFTLR4B-Actin

Paper: PMC4312471
